Source: Rummagene, which extracts columns of genes from supplementary tables. Genes are given as human symbols even where the study used another organism, and not in the table's order.

Genes (7): CAT, IL10, IL6, NQO1, SOD3, TCEAL1, GAPDH
Column: v1.xml-Table_1-Gene

Paper: PMC4129958
